Gene lists read by software from the paper's tables and supplementary files (Rummagene). Names were converted to human gene symbols, whatever the organism studied; row order is not kept.

Genes (5): RPS13, RPS15, RPS16, RPS17, RPS18
Column: main.nxml--Group
Caption: in the day received obtained due to the precautions taken. The results given in **Table 6**  Evaluation of the MBE1S13S14S1523S16S17S18

Paper: PMC9890538
